Paper: PMC6364043
Source: Rummagene, which extracts columns of genes from supplementary tables. Genes are given as human symbols even where the study used another organism, and not in the table's order.

Column: mmc10.xls-8_Novel_predictions-Table_S8_Novel_TF-TF_predictions_with_database_confirmation
Caption: Supplementary Table S8
Genes (8): NFYA CEBPB ETS1 SIN3A MYC EP300 JUN NFYB

Column: mmc10.xls-8_Novel_predictions-Unnamed_1
Caption: Supplementary Table S8
Genes (10): FOS STAT1 RUNX1 NR2F2 SP1 MYC SPI1 RAD21 TFAP4 HBP1

Column: mmc8.xls-6a_AllCells-Table_S6a_TF-TF_predicted_interaction_conserved_across_all_cell_lines
Caption: Supplementary Table S6
Genes (10): CTCF TAF1 EP300 RAD21 SIN3A POLR2A ELF1 ZNF143 USF1 SMC3

Column: mmc8.xls-6a_AllCells-Unnamed_1
Caption: Supplementary Table S6
Genes (10): TBP ZNF274 JUND SMC3 SRF TAF1 YY1 RAD21 USF2 ZNF143

Column: mmc8.xls-6b_HepG2_GM12878-Table_S6b_TF-TF_predicted_interactions_conserved_between_HepG2_and_GM12878
Caption: Supplementary Table S6
Genes (24): MAZ ATF3 RAD21 ELF1 JUND GABPA EP300 SIN3A POLR2A HCFC1 CTCF USF1 TAF1 IRF3 MAX ZNF143 SMC3 NR2C2 BHLHE40 MXI1 RXRA ZBTB33 MAFK SP1

Column: mmc8.xls-6b_HepG2_GM12878-Unnamed_1
Caption: Supplementary Table S6
Genes (23): SMC3 SIN3A NFIC MYC SP1 USF2 SRF POLR2A NR2C2 USF1 TAF1 TBP YY1 RXRA MAX MXI1 ZNF143 HCFC1 ZNF274 MAFK JUND RAD21 ZBTB33

Column: mmc8.xls-6c_HepG2_K562-Table_S6c_TF-TF_predicted_interactions_conserved_between_HepG2_and_K562
Caption: Supplementary Table S6
Genes (33): ATF3 SIN3A RCOR1 MAFK SRF USF1 NR2F6 MYC GTF2F1 POLR2A RNF2 CHD2 RAD21 ARID3A EP300 MAFF PBX2 ATF1 ZNF143 ESRRA ELF1 TBP CTCF RAD51 CBX1 JUND HDAC2 SMC3 TCF7 EZH2 TAF1 JUN MAZ

Column: mmc8.xls-6c_HepG2_K562-Unnamed_1
Caption: Supplementary Table S6
Genes (25): MAZ USF2 TEAD4 ZKSCAN1 RNF2 EP300 REST SIN3A JUND ESRRA MYC TBP ZNF143 HDAC2 USF1 RAD21 SRF ZNF274 MAFK TAF1 JUN SMC3 YY1 RCOR1 POLR2A

Column: mmc8.xls-6d_GM12878_K562-Table_S6d_TF-TF_predicted_interactions_conserved_between_GM12878_and_K562
Caption: Supplementary Table S6
Genes (35): CTCF NFE2 ETS1 SP1 NBN USF1 POLR2A SMC3 MYC ELK1 MAZ EZH2 GABPA JUND SIX5 NFYA JUNB SMAD5 EGR1 ZNF143 POLR3G NRF1 RAD21 ETV6 TAF1 EP300 ELF1 BCLAF1 NFYB PML MEF2A SIN3A TBL1XR1 FOS STAT5A

Column: mmc8.xls-6d_GM12878_K562-Unnamed_1
Caption: Supplementary Table S6
Genes (37): ZNF143 POLR2A SP1 STAT5A MTA2 JUNB TBL1XR1 TBP TARDBP STAT1 NFYB RAD21 SRF JUND ZBTB40 USF2 POLR3G PML NRF1 YY1 MEF2A ZBED1 TAF1 SUZ12 SMAD5 SIX5 ETS1 SMC3 NFE2 NFYA ZBTB33 ETV6 USF1 SPI1 IKZF1 ZNF274 RCOR1

Column: mmc3.xls-1a_InvestigatedPredictions-Table_S1a_List_of_predictions_with_manual_literature_investigation_performed
Caption: Supplementary Table S1
Genes (42): CTCF RFX5 MAX EP300 USF2 SP1 RAD21 MNT CEBPB TBP JUN MXI1 SMC3 MYC REST POLR2A ELF1 TAF1 ETV4 TFAP4 TAL1 SIN3A NFYA TGIF2 JUND MAZ GATA2 SSRP1 SREBF1 STAT1 SP2 HBP1 NR2F2 FOS ETS1 GATA1 NFYB YY1 SPI1 NR2F1 MAFK RUNX1

Column: mmc3.xls-1a_InvestigatedPredictions-Unnamed_1
Caption: Supplementary Table S1
Genes (42): NFYB MYC TBP STAT1 MAFK TFAP4 NR2F2 POLR2A JUN ELF1 ETV4 NFYA GATA1 RFX5 MAX RAD21 TGIF2 JUND SREBF1 SP2 MXI1 SPI1 MAZ FOS YY1 RUNX1 TAL1 SMC3 MNT ZHX2 CTCF SIN3A SP1 GATA2 USF2 TAF1 REST ETS1 HBP1 SSRP1 NR2F1 EP300

Column: mmc6.xls-4a_HepG2-Table_S4a_TICA_interaction_predictions_on_cell_line_HepG2; mmc5.xls-3b_InteractionCandidates-Table_S3b_Full_candidates_lists_for_all_cell_lines_used_in_TICA_TFs_by_gene_symbols; mmc5.xls-3b_InteractionCandidates-Unnamed_2
Caption: Supplementary Table S4
Genes (98): TBP ESRRA SIN3B MAFK CREB1 TCF7 CREM CEBPZ KAT2B RNF2 EP300 HHEX CHD2 SMC3 RCOR1 TCF7L2 ZNF143 DROSHA ATF1 IRF3 TFAP4 ATF3 CEBPB REST IKZF1 NRF1 MYBL2 PPARGC1A MBD4 ATF4 JUND HNF4G RFX5 HSF1 ZBTB33 ZKSCAN1 PLRG1 NFIC BRCA1 MAFF FOXA2 RAD21 JUN SSRP1 FOXA1 YBX1 YY1 ZBTB7A GABPA SRF CEBPD ZHX2 SREBF1 FOSL2 ELF1 CBX1 MAZ HNF4A HBP1 SP1 CTCF MNT ZNF274 BHLHE40 MAX TEAD4 RXRA SUZ12 GTF2F1 MXI1 HCFC1 POLR2A HNRNPLL USF1 HNF1A ARID3A ZNF207 SIN3A USF2 DNMT3B NR2C2 EZH2 GATA4 ZBTB40 FOXK2 TAF1 NR2F6 MYC HDAC2 TGIF2 NR3C1 PBX2 SOX13 HLF ZMYM3 RAD51 ETV4 NFE2L2

Column: mmc6.xls-4a_HepG2-Unnamed_1; mmc5.xls-3b_InteractionCandidates-Unnamed_1; mmc5.xls-3b_InteractionCandidates-Unnamed_3
Caption: Supplementary Table S4
Genes (98): NFE2L2 TAF1 ZKSCAN1 SP1 ZBTB40 MAX BRCA1 MBD4 ZNF207 RXRA NR2C2 PLRG1 HDAC2 TBP HNF4A SOX13 MXI1 HNF4G ZNF274 SMC3 USF1 TCF7 EZH2 MAZ TGIF2 ETV4 FOXA1 FOXK2 FOSL2 POLR2A HNRNPLL CBX1 NR2F6 USF2 DNMT3B JUN NRF1 ZMYM3 MYBL2 ZBTB33 SIN3B ZNF384 KAT2B CREB1 ESRRA CEBPB CREM CEBPD BHLHE40 YY1 RAD51 ZHX2 ATF4 HNF1A SIN3A GTF2F1 HSF1 SREBF1 EP300 MAFF HHEX REST CHD2 JUND ATF1 PBX2 TCF7L2 NR3C1 HCFC1 SUZ12 RFX5 CEBPZ MNT FOXA2 SRF RNF2 IKZF1 IRF3 NFIC ATF3 TFAP4 ZNF143 SSRP1 YBX1 GABPA RCOR1 MAFK TEAD4 MYC DROSHA HLF ZBTB7A GATA4 CTCF PPARGC1A HBP1 RAD21 ELF1

Column: mmc6.xls-4b_GM12878-Table_S4b_TICA_interaction_predictions_on_cell_line_GM12878
Caption: Supplementary Table S4
Genes (99): IKZF1 UBTF JUND ETS1 ELK1 FOXM1 RXRA MTA2 USF2 WRNIP1 NR2C2 ZBED1 NFIC ZNF207 BCL11A YY1 TBX21 EP300 SIN3A IRF4 ZEB1 TRIM22 EBF1 ZBTB33 STAT5A TBL1XR1 SMAD5 ELF1 ZNF384 SMC3 ZNF274 SUPT20H ATF3 BRCA1 STAT3 CBFB TCF12 SPI1 NFATC1 ATF2 MAX EED POLR2A BCLAF1 MEF2C PML BHLHE40 RCOR1 BATF TBP IRF3 POLR3G NBN MYB CEBPB CEBPZ YBX1 EZH2 EGR1 MAZ TAF1 NRF1 TCF3 POU2F2 SUZ12 RAD21 JUNB RFX5 HDGF CUX1 CHD1 HCFC1 CTCF SIX5 GABPA USF1 MLLT1 MEF2A TARDBP ZNF143 NFYB MXI1 BCL3 RUNX3 PAX5 SP1 SRF NFYA NFE2 PBX3 STAT1 KAT2A CBX5 ETV6 MTA3 MYC MAFK FOS ZBTB40

Column: mmc6.xls-4b_GM12878-Unnamed_1
Caption: Supplementary Table S4
Genes (99): SIX5 CEBPB ZNF207 SUPT20H BRCA1 MLLT1 CTCF POU2F2 SRF TRIM22 ZBED1 EP300 CBFB STAT3 WRNIP1 PAX5 POLR2A NFIC EGR1 EBF1 RFX5 NRF1 SIN3A CEBPZ TBX21 MYB RCOR1 MAFK MTA3 NFATC1 FOS GABPA MEF2A TCF3 NFYA STAT1 BHLHE40 TBL1XR1 ZNF384 CHD1 ELF1 PBX3 RAD21 MAZ ETS1 NFYB JUND IKZF1 BCLAF1 PML FOXM1 ZZZ3 BCL3 USF2 TCF12 UBTF NBN POLR3G NR2C2 ELK1 ZBTB33 YBX1 SMAD5 CUX1 ETV6 KAT2A JUNB STAT5A USF1 ZEB1 IRF3 MYC SPI1 ATF3 BCL11A TBP MTA2 EED RUNX3 SP1 HCFC1 MXI1 RXRA TAF1 EZH2 SMC3 ZNF143 CBX5 ZBTB40 YY1 BATF IRF4 MEF2C MAX SUZ12 HDGF NFE2 ZNF274 TARDBP

Column: mmc6.xls-4c_K562-Table_S4c_TICA_interaction_predictions_on_cell_line_K562; mmc5.xls-3b_InteractionCandidates-Unnamed_4
Caption: Supplementary Table S4
Genes (211): NKRF RFX1 IRF1 CDC5L SMAD5 DDX20 FOS BCLAF1 SIRT6 MCM7 BDP1 MAFK KDM4B MCM5 RFX5 CHD1 IRF2 EZH2 CHD2 TRIM24 ZNF512 NR2F1 HDAC1 MEF2A SMARCB1 CTCF NFRKB ELK1 ZNF384 HDAC8 IRF9 STAT2 SAP30 TAF7 CUX1 ZNF24 KDM1A DPF2 ZHX1 TEAD2 NBN GATA1 ZNF584 GTF2A2 CBX1 HINFP TRIM25 ZC3H8 E2F5 KLF1 ZNF766 GATA2 ZMYM3 NFE2L1 ZBED1 FOSL1 ZBTB11 KLF16 NR2C2 SMC3 POLR2H TCF7 ZBTB33 TRIM28 LEF1 CBX5 ILK ZKSCAN8 PKNOX1 CSDE1 YBX3 SUPT5H RAD51 MEF2D IKZF1 CREB3L1 MCM3 KAT8 TBL1XR1 KDM5B ATF1 NR2F6 TCF7L2 EGR1 GTF2E2 ZKSCAN1 CEBPB MAZ SMARCA4 USF2 POLR3A ETS1 SMAD2 HDGF PYGO2 CAVIN1 SPI1 JUND ZNF175 RELA ETV6 MIER1 FOXJ2 TSC22D4 HCFC1 CBX3 ZNF143 ARID3A ADNP ZBTB7A ZNF263 DROSHA TEAD4 STAT1 SIX5 NFYB SP1 SMARCE1 UBTF HMBOX1 JUN ELF1 ATF3 H2AZ1 TAF1 TAL1 CTCFL HES1 NELFE E2F6 ZNF589 SETDB1 ZMIZ1 TARDBP EP300 ZNF274 MITF CHAMP1 CEBPG PBX2 GTF2F1 POLR3G ZNF407 RBBP5 MAFG YY1 RCOR1 ZEB2 BRF2 FOXK2 HDAC2 ARNT NFE2 DIDO1 CCNT2 NRF1 BRF1 LARP7 MYC RUNX1 NCOA1 DNMT1 CEBPZ JUNB BMI1 HLTF ESRRA SREBF1 ZNF197 NR2F2 TFDP1 TBP COPS2 BCOR GTF2B YBX1 PML ZC3H11A ZNF83 USF1 MYNN SMARCA5 ZNF740 EMSY KLF13 ZNF316 GABPA ZFX PHF8 BACH1 L3MBTL2 REST HDAC6 SP2 MBD2 MAFF HMGN3 SUZ12 SRF POLR2A NFYA ZBTB40 MLLT1 MTA2 ZNF318 E2F4 RNF2 ID3 SIN3A RAD21 STAT5A

Column: mmc6.xls-4c_K562-Unnamed_1; mmc5.xls-3b_InteractionCandidates-Unnamed_5
Caption: Supplementary Table S4
Genes (211): CTCF BCOR E2F4 GABPA FOSL1 CBX3 RUNX1 BACH1 PHF8 E2F5 ZNF316 JUNB TBP ZBED1 MITF YBX1 MBD2 MAFF MEF2D POLR2A ILK HINFP SIRT6 CAVIN1 ZC3H8 RFX1 KDM1A ZBTB33 ETS1 ELK1 RELA BDP1 MAFG DPF2 ZNF318 CUX1 TEAD2 TEAD4 SMARCB1 NCOA1 RAD21 TCF7L2 GTF2F1 TCF7 EMSY NKRF MCM3 MEF2A MLLT1 HDAC1 ZNF274 ZSCAN29 NFYA NFYB NELFE NRF1 MIER1 ZKSCAN8 RBBP5 CHD1 CEBPZ GTF2B POLR3G BMI1 SMARCE1 IRF1 ZNF589 ZNF512 MYNN BCLAF1 DROSHA ZMYM3 STAT2 ZNF175 SETDB1 SP1 SREBF1 CREB3L1 ATF3 CCNT2 ZNF24 HCFC1 TSC22D4 FOXK2 NFE2 PYGO2 ZNF263 CSDE1 ZEB2 RFX5 ZC3H11A GATA2 SMAD5 LARP7 ZBTB40 IRF2 HMGN3 MAZ NR2C2 ZNF83 HDAC2 NFRKB NR2F2 BRF2 STAT1 TAF1 USF2 RCOR1 NR2F1 PBX2 HES1 ARNT KDM5B TAL1 ZNF766 KLF1 ARID3A DDX20 ATF1 MCM5 SAP30 L3MBTL2 LEF1 SMARCA5 JUND MCM7 ZKSCAN1 NFE2L1 SMARCA4 EGR1 ESRRA ZNF407 ZNF143 TBL1XR1 DIDO1 RNF2 SPI1 GATA1 HDAC6 ID3 GTF2E2 USF1 KDM4B NR2F6 POLR2H TRIM28 KLF13 GTF2A2 CDC5L PML FOXJ2 JUN TRIM24 PKNOX1 HLTF CBX5 SMC3 STAT5A KAT8 RAD51 ELF1 SMAD2 TARDBP SIN3A SIX5 CHAMP1 CTCFL YY1 IRF9 KLF16 UBTF COPS2 CHD2 H2AZ1 YBX3 ZMIZ1 E2F6 ZFX ZNF197 CBX1 TAF7 TRIM25 SP2 SRF SUPT5H EP300 ZNF740 ETV6 POLR3A ZBTB7A HDGF ZNF384 TFDP1 SUZ12 CEBPG CEBPB EZH2 MTA2 HMBOX1 HDAC8 BRF1 ZBTB11 NBN REST DNMT1 MYC ZHX1 FOS MAFK IKZF1 ZNF584

Column: mmc5.xls-3a_BackgroundTFs-Table_S3a_Background_TFs_gene_symbols_used_in_TICA_null_distribution_calculation
Caption: Supplementary Table S3
Genes (84): NFE2L2 TCF7L2 NFIC ZHX2 MYBL2 NR2F6 SREBF1 HNF1A FOXA2 SUZ12 HHEX CREM RCOR1 MBD4 HCFC1 USF2 EP300 ZNF143 SIN3B DROSHA RXRA KAT2B BHLHE40 MXI1 TEAD4 TBP NRF1 ZBTB7A IKZF1 GATA4 HNRNPLL IRF3 GABPA FOXA1 HNF4A CTCF RNF2 SP1 SOX13 MNT ARID3A ETV4 RAD51 REST TFAP4 NR2C2 FOXK2 PLRG1 YY1 EZH2 ZNF274 CHD2 CEBPB CEBPD HNF4G GTF2F1 MYC MAFF SIN3A ZNF207 HSF1 HDAC2 ELF1 DNMT3B USF1 RAD21 JUN ZKSCAN1 POLR2A TAF1 BRCA1 ZMYM3 ZBTB40 HLF MAZ ATF4 FOSL2 JUND ZNF384 YBX1 RFX5 MAX SMC3 TCF7

Column: mmc5.xls-3a_BackgroundTFs-Unnamed_1
Caption: Supplementary Table S3
Genes (81): ZNF384 USF2 PBX3 BCL11A RCOR1 GABPA ZEB1 MYB PML CUX1 TBP CTCF POLR2A TCF3 TAF1 NFIC SPI1 RFX5 ELK1 ZNF274 HDGF SUZ12 USF1 MEF2A MAX NFYA RAD21 ZNF207 PAX5 TBX21 MAFK EP300 SMC3 NFYB MLLT1 YBX1 NFATC1 NBN IKZF1 EGR1 RUNX3 NFE2 CEBPZ SUPT20H IRF4 SP1 MXI1 CBX5 EBF1 FOXM1 NR2C2 MYC MAZ POLR3G BATF JUND BCL3 STAT3 TARDBP STAT5A UBTF ZNF143 FOS ZBTB40 SIN3A BHLHE40 POU2F2 ATF2 CHD1 TBL1XR1 HCFC1 ZZZ3 WRNIP1 IRF3 MTA3 BRCA1 YY1 CEBPB NRF1 ELF1 TCF12

Column: mmc5.xls-3a_BackgroundTFs-Unnamed_2
Caption: Supplementary Table S3
Genes (170): ARID3A STAT2 E2F5 TBL1XR1 HDAC2 SREBF1 ZNF274 HINFP FOXJ2 TEAD2 ZNF384 TBP MIER1 H2AZ1 TAF1 NFRKB GABPA SAP30 JUND ZNF197 YY1 TCF7 ETS1 IRF9 GTF2E2 ATF3 ELK1 DNMT1 RCOR1 NCOA1 NFYB RFX5 NR2C2 TSC22D4 ZBTB40 MAFF ZNF766 ILK MEF2D ZEB2 ZSCAN29 CHD1 GATA1 PHF8 SUPT5H PML GTF2F1 HES1 NR2F1 CEBPZ LARP7 STAT1 ZNF175 ID3 UBTF MYC ADNP ZNF740 KLF1 CHAMP1 MCM3 L3MBTL2 TAF7 MITF YBX1 ZNF263 KDM4B ZNF316 CUX1 JUN HDGF ZFX FOS E2F6 E2F4 IRF2 POLR2H KLF13 RBBP5 RAD21 TRIM25 PKNOX1 TFDP1 CBX1 DIDO1 NBN HCFC1 CHD2 HDAC1 CEBPG USF2 CTCF EMSY ELF1 ZNF407 TRIM28 MAFK POLR3A BCOR ZC3H11A DROSHA RELA RAD51 ZBTB7A ZKSCAN8 FOSL1 MAZ GATA2 KAT8 ARNT ZMIZ1 COPS2 ZNF512 MCM5 CBX5 MBD2 REST CCNT2 IKZF1 SMARCA5 CAVIN1 NR2F6 PYGO2 YBX3 HMBOX1 MLLT1 GTF2B MAFG ZNF584 DDX20 BACH1 ZHX1 ZBTB33 SIN3A BMI1 EGR1 ESRRA ZMYM3 ZBED1 SMAD5 SP1 DPF2 SETDB1 GTF2A2 JUNB LEF1 TAL1 NFYA MTA2 CEBPB ZKSCAN1 FOXK2 ZC3H8 TCF7L2 SUZ12 ZNF83 HLTF EP300 CREB3L1 SMC3 HMGN3 KDM5B ZNF143 MYNN SMAD2 ZNF589 CDC5L SMARCE1 NKRF KLF16
